Paper: PMC9741610
Source: Rummagene, which extracts columns of genes from supplementary tables. Genes are given as human symbols even where the study used another organism, and not in the table's order.

Column: 41598_2022_25998_MOESM2_ESM.pdf-0-CDKN2A
Caption: 0.001. Finally, 762 co-expressed lncRNAs were obtained (Fig. 2C), which are detailed in Table **S2**  Supplementary Table S2
Genes (6): LIAS NLRP3 ATP7A GCSH DBT PDHA1

Column: 41598_2022_25998_MOESM2_ESM.pdf-1-ATP7A
Caption: 0.001. Finally, 762 co-expressed lncRNAs were obtained (Fig. 2C), which are detailed in Table **S2**  Supplementary Table S2
Genes (5): ATP7B DBT ATP7A NLRP3 GCSH

Column: 41598_2022_25998_MOESM2_ESM.pdf-3-LIAS
Caption: 0.001. Finally, 762 co-expressed lncRNAs were obtained (Fig. 2C), which are detailed in Table **S2**  Supplementary Table S2
Genes (8): ATP7A DBT LIAS CDKN2A PDHA1 GCSH NLRP3 LIPT1

Column: 41598_2022_25998_MOESM2_ESM.pdf-4-ATP7A
Caption: 0.001. Finally, 762 co-expressed lncRNAs were obtained (Fig. 2C), which are detailed in Table **S2**  Supplementary Table S2
Genes (7): GCSH DBT NLRP3 ATP7B ATP7A CDKN2A DLD

Column: 41598_2022_25998_MOESM2_ESM.pdf-5-ATP7A
Caption: 0.001. Finally, 762 co-expressed lncRNAs were obtained (Fig. 2C), which are detailed in Table **S2**  Supplementary Table S2
Genes (6): FDX1 DBT GCSH ATP7A LIPT2 PDHA1

Column: 41598_2022_25998_MOESM2_ESM.pdf-6-NLRP3
Caption: 0.001. Finally, 762 co-expressed lncRNAs were obtained (Fig. 2C), which are detailed in Table **S2**  Supplementary Table S2
Genes (6): ATP7B LIPT2 NLRP3 DBT GCSH ATP7A

Column: 41598_2022_25998_MOESM2_ESM.pdf-7-GCSH
Caption: 0.001. Finally, 762 co-expressed lncRNAs were obtained (Fig. 2C), which are detailed in Table **S2**  Supplementary Table S2
Genes (6): GCSH ATP7A LIPT1 NLRP3 DBT LIAS

Column: 41598_2022_25998_MOESM2_ESM.pdf-8-ATP7A
Caption: 0.001. Finally, 762 co-expressed lncRNAs were obtained (Fig. 2C), which are detailed in Table **S2**  Supplementary Table S2
Genes (10): LIPT2 ATP7A PDHA1 SLC31A1 ATP7B LIAS NLRP3 DBT GCSH CDKN2A

Column: 41598_2022_25998_MOESM2_ESM.pdf-9-ATP7A
Caption: 0.001. Finally, 762 co-expressed lncRNAs were obtained (Fig. 2C), which are detailed in Table **S2**  Supplementary Table S2
Genes (5): LIPT2 NLRP3 DBT GCSH ATP7A

Column: 41598_2022_25998_MOESM2_ESM.pdf-11-ATP7A
Caption: 0.001. Finally, 762 co-expressed lncRNAs were obtained (Fig. 2C), which are detailed in Table **S2**  Supplementary Table S2
Genes (6): NLRP3 ATP7B LIAS ATP7A DBT GCSH
